Source: Rummagene, which extracts columns of genes from supplementary tables. Genes are given as human symbols even where the study used another organism, and not in the table's order.

Genes (2316): A2M, AATF, ABAT, ABCA1, ABCC5, ABCF1, ABCG1, ABHD11, ABHD2, ABHD4, ABHD6, ABL1, ABLIM3, ABR, ABT1, ABTB1, ABTB2, ACACA, ACADM, ACAP1, ACE, ACO1, ACOT11, ACOX2, ACOX3, ACP2, ACP3, ACP5, ACSL1, ACSL4, ACSL5, ACSS2, ACTB, ACVRL1, ADA, ADA2, ADAM10, ADAM15, ADAM19, ADAM9, ADAMTSL4, ADARB1, ADCY3, ADCY7, ADCY9, ADD2, ADD3, ADGRE1, ADGRG2, ADGRG6, ADH5, ADISSP, ADK, ADORA2B, ADPGK, ADPRH, ADRA2B, ADRB2, AFAP1L1, AFF1, AFMID, AGO1, AGO4, AGPAT5, AGPS, AGTPBP1, AGTRAP, AHCY, AHDC1, AHNAK, AHNAK2, AHR, AHRR, AIFM2, AIG1, AK4, AK8, AKR1B1, AKT3, ALAD, ALCAM, ALDH1A1, ALDH1B1, ALDH3A2, ALDH3B1, ALDH5A1, ALDH6A1, ALDH7A1, ALPK1, AMD1, AMPD2, AMPD3, ANAPC7, ANGEL1, ANKDD1A, ANKH, ANKLE2, ANKRD1, ANKRD63, ANO5, ANO6, ANO9, ANOS1, ANPEP, ANXA11, ANXA2, ANXA4, AP1G2, AP1S2, AP2B1, AP3S1, AP5Z1, APAF1, APBA1, APMAP, APOBEC3G, APOL3, APOO, APPL2, ARAP1, ARFGAP3, ARFRP1, ARG2, ARHGAP18, ARHGAP24, ARHGAP25, ARHGAP26, ARHGAP27, ARHGAP35, ARHGEF1, ARHGEF17, ARHGEF2, ARHGEF3, ARHGEF37, ARHGEF6, ARHGEF9, ARID3B, ARID5A, ARL15, ARL4A, ARL6IP1, ARL6IP5, ARL8A, ARMCX3, ARPIN, ARPP19, ARRB1, ARRDC3, ASAH1, ASAP2, ASB13, ASB6, ASIC1, ASNS, ASPH, ASRGL1, ASXL1, ATAD3A, ATAD3B, ATF4, ATF5, ATF6, ATF7, ATG2A, ATG4C, ATG4D, ATL3, ATP10D, ATP11C, ATP2A3, ATP2B4, ATP5MC3, ATP5PF, ATP6AP2, ATP6V0A1, ATP6V0D1, ATP6V0D2, ATP6V1E1, ATP6V1E2, ATP7A, ATP7B, ATP8A1, ATP8B2, ATP8B4, ATP9B, ATPAF1, ATRN, ATXN7L2, B3GLCT, B3GNT2, B4GALT1, BAALC, BABAM2, BACE1, BACH1, BATF, BBIP1, BCAR3, BCL10, BCL11B, BCL3, BCL6, BCL7B, BCL9L, BCR, BHLHE41, BICD2, BID, BIN3, BIRC3, BLNK, BLTP2, BMAL2, BMP2K, BMP6, BNIP3L, BRCC3, BRI3BP, BRPF1, BTBD19, BTBD2, BTD, BTG1, BTG2, BTG3, BTK, BTN2A1, C11orf21, C12orf57, C12orf75, C16orf54, C19orf38, C1QBP, C1QTNF1, C1RL, C1orf115, C1orf122, C1orf162, C1orf21, C22orf42, C2CD5, C3, C5, C5AR1, C5AR2, CA11, CA12, CAB39, CAD, CALHM2, CALM2, CALML4, CAMK1, CAMK1D, CAMK2B, CAMK2G, CAMK4, CAMKK2, CAMSAP1, CANT1, CAP1, CAPN11, CAPRIN2, CARD14, CARMIL3, CASP4, CASP9, CAST, CAT, CAV1, CAVIN1, CAVIN3, CBFA2T3, CBL, CBR3, CBX3, CC2D2A, CCDC102A, CCDC102B, CCDC112, CCDC149, CCDC57, CCDC88A, CCDC88C, CCDC9, CCDC92, CCDC9B, CCHCR1, CCL1, CCL15, CCL17, CCL19, CCL2, CCL20, CCL22, CCL23, CCL3, CCL3L3, CCL4, CCL4L2, CCL5, CCL7, CCL8, CCM2L, CCND1, CCNDBP1, CCNK, CCNL2, CCNY, CCNYL1, CCR4, CCR7, CCSAP, CCT7, CCT8, CD101, CD109, CD163, CD163L1, CD180, CD2, CD22, CD247, CD274, CD300LB, CD302, CD36, CD38, CD4, CD40, CD44, CD46, CD48, CD5, CD58, CD7, CD79A, CD79B, CD80, CD82, CD83, CD84, CD9, CD96, CDA, CDC26, CDC42EP2, CDC50A, CDCA7L, CDK11A, CDK14, CDK2AP1, CDK5RAP2, CDK9, CDKL5, CDYL, CEBPA, CEBPB, CEBPZOS, CELF1, CELF2, CELSR1, CEPT1, CERS2, CERT1, CFAP161, CFAP20, CFAP36, CFAP58, CFAP97, CFLAR, CFP, CHCHD2, CHD1L, CHD3, CHI3L2, CHIC2, CHMP3, CHMP4B, CHMP7, CHN1, CHN2, CHST13, CHST2, CHST3, CHTF8, CIITA, CIMAP1B, CIPC, CIRBP, CKB, CKS1B, CLASP2, CLCF1, CLCN3, CLCN4, CLDN14, CLEC2D, CLEC4E, CLIC5, CLIP2, CLK1, CLK3, CLN6, CLSTN1, CLTC, CMBL, CMC2, CNDP2, CNEP1R1, CNIH3, CNN2, CNOT12, CNOT3, COA6, COG5, COL23A1, COL24A1, COL4A2, COL7A1, COLEC12, COPA, COQ10A, COQ8A, CORO1C, CORO2A, COX17, COX7A2, COXFA4L3, CP, CPEB2, CPEB4, CPNE1, CPNE2, CPNE3, CPNE8, CPNE9, CPQ, CPT1A, CPVL, CR1, CRABP2, CREB5, CRTAM, CRTAP, CRTC2, CRYL1, CSF1, CSF1R, CSF2RB, CSF3R, CSGALNACT2, CSNK1G3, CSTA, CTDSPL, CTIF, CTNNA1, CTNNBIP1, CTNND1, CTSB, CTSF, CTSO, CTSS, CTSV, CTTN, CUEDC1, CUL4B, CX3CL1, CXCL1, CXCL13, CXCL16, CXCL5, CXCL8, CXCR3, CXCR4, CXCR5, CXCR6, CYB561, CYBRD1, CYC1, CYFIP1, CYP27B1, CYP4F22, CYP4V2, CYP4X1, CYP51A1, CYS1, CYSLTR1, CYTH4, CYTL1, DAB2, DAP3, DAPK2, DAXX, DBI, DBNDD1, DBP, DCAF12, DCAF15, DCK, DCLK2, DCTN1, DCTPP1, DDA1, DDAH2, DDIAS, DDIT4, DDIT4L, DDX23, DDX39A, DDX56, DDX60L, DEF8, DENND11, DENND2B, DENND4C, DENND5A, DENND5B, DEPP1, DEPTOR, DESI1, DGAT2, DGLUCY, DHCR24, DHPS, DHRS1, DHRS9, DIP2C, DIPK2A, DIRAS1, DIRAS2, DIS3L, DLC1, DLGAP4, DLST, DLX3, DMPK, DMWD, DNAAF1, DNAAF5, DNAAF9, DNAH1, DNAJA1, DNAJA2, DNAJB5, DNAJB6, DNAJC2, DNAJC3, DNAJC7, DNASE2, DNASE2B, DNMT3A, DNPEP, DNTTIP2, DOCK1, DOCK10, DOCK11, DOCK7, DOLK, DOP1B, DOT1L, DPEP2, DPY19L1, DPYD, DRAM1, DRAM2, DRC8, DSG2, DTNB, DTX2, DUSP3, DUSP4, DUSP5, DUSP8, DVL3, DYNLL2, DYNLT3, DYRK2, DYSF, EAF2, EBI3, ECE1, EDARADD, EDRF1, EEA1, EED, EEF1AKMT3, EEF1E1, EEIG1, EEPD1, EFCAB14, EFHD2, EFNA1, EFR3A, EFTUD2, EHBP1L1, EHD1, EHD4, EID3, EIF1, EIF1B, EIF2AK4, EIF2S2, EIF3D, EIF3M, EIF4EBP2, ELL2, ELMO1, ELMO3, ELOVL6, EMC7, EMG1, EMILIN2, EML3, EMP1, EMP3, ENO2, ENO3, ENOPH1, ENTPD6, ENY2, EOLA2, EOMES, EPAS1, EPB41L1, EPB41L2, EPDR1, EPHB6, EPHX1, EPN2, EPOP, EPS8, ERAP1, ERCC4, ERCC5, EREG, ERG28, ERGIC1, ERMN, ERMP1, ERN1, ERP44, ESPL1, ESPN, ESR1, ESRRA, ESYT1, ESYT2, ETFBKMT, ETNK1, ETS1, ETS2, EVL, EWSR1, EXOC3L1, EXOC6B, EXTL2, F13A1, FAABTP, FABP3, FABP4, FABP5, FADS1, FADS2, FADS3, FAIM2, FAM110A, FAM124A, FAM131B, FAM13A, FAM13B, FAM149B1, FAM174B, FAM199X, FAM20A, FAM219A, FAM228B, FAM234B, FAM3C, FAM78A, FAM81A, FAM91A1, FANCE, FAR1, FARP1, FAS, FASTKD4, FBN2, FBRS, FBXL19, FBXL5, FBXO32, FBXO38, FBXO44, FBXW11, FBXW2, FCGRT, FCHO2, FCHSD1, FCMR, FCN1, FCRLA, FDFT1, FECH, FES, FEZ2, FFAR4, FGD2, FGD4, FGD6, FGFRL1, FHL1, FIG4, FITM2, FKBP11, FKBP15, FKBP5, FKBP9, FLI1, FLNA, FLOT1, FLRT2, FLT1, FMNL1, FMNL3, FNBP1L, FOCAD, FOSL2, FOXP3, FOXRED2, FPGS, FPR3, FRAT1, FRMD3, FRMD4A, FRMD4B, FRRS1, FTSJ1, FUCA1, FUT4, FYB1, FYCO1, FZD1, FZD5, FZD7, FZR1, G0S2, GAA, GAB3, GABPB1, GADD45G, GAL, GALC, GALM, GALNT1, GALNT11, GALNT2, GARRE1, GAS2L3, GAS6, GAS7, GASK1B, GATA2, GATM, GBP3, GCA, GCH1, GCLC, GCLM, GCNT1, GCNT4, GDI1, GEM, GFER, GFOD2, GGA2, GGCX, GGTA1, GIMAP8, GINS3, GIPR, GIT2, GK, GLCE, GLDN, GLG1, GLIPR2, GLIS3, GLO1, GLRX, GLRX2, GLUD1, GMEB1, GMIP, GNA13, GNAS, GNB4, GNG4, GNPDA1, GNPTAB, GNS, GOLGA7, GOLGA7B, GOLGA8B, GP1BA, GPAT2, GPAT4, GPC3, GPD1, GPD1L, GPER1, GPNMB, GPR132, GPR137B, GPR137C, GPR155, GPR157, GPR171, GPR34, GPR65, GPR84, GPX3, GRAMD1A, GRAMD4, GRAP2, GREM1, GRHL1, GRIN3A, GRINA, GSDME, GSK3A, GSR, GSTCD, GSTK1, GTF2B, GTF2E2, GTF3C5, GTPBP1, GTPBP4, GYPC, GZF1, GZMB, GZMK, H1-10, H1-2, H2AZ2, H6PD, HACD2, HADH, HADHA, HADHB, HAGH, HARS1, HAVCR2, HBEGF, HCAR2, HCAR3, HCK, HDAC4, HDAC5, HDAC6, HDGF, HDLBP, HEATR3, HEBP1, HECA, HELZ, HERC6, HES1, HEXA, HEXB, HGF, HGS, HGSNAT, HHAT, HHEX, HIBADH, HIC1, HINT1, HIPK3, HLA-DOA, HLA-DPA1, HLA-F, HLF, HLX, HMCES, HMG20B, HMGA1, HMGCR, HMGCS1, HNRNPA0, HNRNPH1, HNRNPL, HNRNPM, HOPX, HORMAD1, HP1BP3, HPCAL1, HPD, HPGD, HPGDS, HPS1, HS1BP3, HS2ST1, HS3ST2, HS3ST3B1, HS6ST1, HSD11B1, HSD17B11, HSD17B4, HSD3B7, HSDL2, HSH2D, HSPA8, HSPG2, HTT, HVCN1, IARS2, ICAM1, ICAM4, ICMT, IDH1, IDH2, IDO1, IDO2, IER3, IFIH1, IFITM1, IFNAR1, IFNGR1, IFNGR2, IGF1R, IGF2BP2, IGF2R, IGFBP4, IGFBP6, IGFN1, IGSF6, IK, IKBIP, IKZF1, IKZF4, IL12RB2, IL13, IL15RA, IL17RA, IL18, IL18BP, IL18RAP, IL1A, IL1B, IL1R1, IL1RN, IL23A, IL2RA, IL2RB, IL32, IL3RA, IL4I1, IL7R, ILF2, ILKAP, IMP4, IMPA2, IMPACT, INF2, INHBE, INKA2, INPP4A, INPP5D, INPPL1, INSIG2, INTU, IP6K2, IPO13, IQCB1, IQCE, IQGAP1, IRAK1, IRAK2, IRAK3, IRF2BPL, IRF4, ISYNA1, ITGA1, ITGA3, ITGA4, ITGA5, ITGA9, ITGAE, ITGAL, ITGAM, ITGB2, ITGB5, ITGB8, ITIH1, ITIH3, ITM2B, ITPKB, ITPR3, ITPRIP, ITSN1, JAG1, JAK3, JAKMIP1, JAZF1, JDP2, JMJD6, JUNB, JUND, KANK3, KANSL3, KCNAB2, KCNE3, KCNJ5, KCNK13, KCNMA1, KCNN4, KCNQ1, KCTD12, KCTD15, KCTD3, KCTD6, KDM1B, KDM3B, KDM6B, KEL, KGD4, KIAA0232, KIAA0930, KIAA1217, KIDINS220, KIF13A, KIF13B, KIF17, KLF13, KLF3, KLF5, KLF6, KLHL15, KLHL21, KLHL28, KLHL6, KMO, KPNA2, KRI1, KYNU, LAD1, LAG3, LAMA1, LAMB1, LAMB2, LAMB3, LAMP1, LAMP2, LAMP3, LASP1, LAT2, LCP1, LCP2, LDLRAD3, LEMD2, LGALSL, LGMN, LGR4, LHFPL2, LHFPL6, LHX2, LIF, LILRB1, LILRB2, LILRB5, LIMA1, LIMD1, LIMK2, LIMS1, LIPA, LLGL2, LMAN2L, LMBRD1, LMO2, LMO4, LNPK, LONP2, LPAR1, LPAR4, LPAR6, LPCAT2, LPCAT3, LPGAT1, LPIN2, LRG1, LRP1, LRP11, LRP5, LRRC32, LRRC37A3, LRRC4, LRRC75A, LRRC8D, LRRFIP1, LRRFIP2, LRWD1, LSM14B, LSP1, LSS, LTA, LTA4H, LTB4R, LTBP2, LY86, LY9, LYN, LYZ, M1AP, MACROH2A1, MADD, MAF, MAFF, MAFK, MAGOH, MAML2, MAML3, MAMLD1, MAN2A1, MAN2B2, MANBAL, MAOB, MAP1LC3A, MAP2K3, MAP3K3, MAP3K8, MAP3K9, MAP4, MAP4K4, MAP6D1, MAPK14, MAPK3, MAPK8, MAPKAPK2, MAPKAPK3, MAPRE1, MAPRE2, MARCKS, MARCKSL1, MARK3, MARVELD1, MAZ, MBOAT1, MBP, MCEMP1, MCFD2, MCL1, MCOLN2, MDH1, MDH2, ME1, MED10, MED15, MED6, MEF2C, MEGF6, MEGF9, MEI1, MEPCE, MERTK, MET, METTL1, MFHAS1, MFSD1, MFSD12, MFSD2A, MGAT5, MGST1, MICA, MICAL1, MIDEAS, MIF4GD, MIIP, MIMS2, MINDY1, MINDY3, MIPEP, MITF, MKNK1, MLEC, MLLT10, MLLT6, MMD, MMP1, MMP10, MMP14, MMP7, MMS19, MN1, MNDA, MNMIP1, MOB2, MON1B, MOSPD2, MPC1, MPI, MPP1, MPZL1, MPZL3, MRC2, MRM2, MRPL47, MRPL52, MRPS18C, MRPS22, MRPS6, MRS2, MS4A14, MS4A4A, MS4A6A, MS4A7, MSANTD3, MSC, MSI2, MSMO1, MSN, MSR1, MT1E, MT1M, MT2A, MTCL2, MTFR1L, MTHFR, MTM1, MTMR1, MTMR10, MTMR12, MTMR4, MTSS1, MTURN, MTUS1, MUTYH, MXD1, MXI1, MXRA7, MYADM, MYB, MYEOV, MYH11, MYL12B, MYL6B, MYO15B, MYO1B, MYO1E, MYO1G, MYO5A, MYO7A, MYO9A, MYO9B, MYOZ1, MYRF, N4BP2L1, N4BP3, NAA16, NAAA, NACC2, NAGA, NAIP, NAMPT, NANOS1, NASP, NBN, NBPF1, NCALD, NCAM1, NCAPH, NCEH1, NCF1, NCKAP1L, NCOA7, NDP, NDRG1, NDUFA6, NDUFB6, NES, NEURL2, NEURL3, NFATC3, NFE2L1, NFE2L2, NFE2L3, NFIX, NFKB1, NFKB2, NFKBIB, NFKBIZ, NFYA, NGLY1, NHSL2, NIN, NINJ1, NINL, NIPAL2, NIPAL4, NIPSNAP3A, NISCH, NKAP, NKG7, NKIRAS2, NLN, NLRP12, NME1, NNT, NOL7, NOL9, NOP58, NOTCH2, NPL, NPLOC4, NPR1, NPRL2, NPTXR, NR1H3, NR5A2, NRGN, NRP1, NRROS, NSMCE4A, NSMF, NSUN3, NT5C, NTNG2, NUB1, NUDT16, NUMBL, NUP160, NUP50, NUP98, NXPE3, OASL, OAT, OAZ2, OCIAD2, OCSTAMP, OGFRL1, OLFML3, OLIG2, OLR1, OPN3, OPTN, ORAI1, ORAI2, ORC4, OSBP2, OSBPL11, OSBPL1A, OSBPL3, OSBPL5, OSGIN2, OTUD1, OTUD5, OTUD7B, OTULINL, OXLD1, OXR1, P2RX1, P2RY1, P2RY11, P2RY13, PABPC1, PABPC4, PACC1, PACS2, PACSIN2, PADI2, PAF1, PAK1, PAPSS1, PAQR4, PAQR8, PARD6B, PARP1, PARVG, PAXX, PBX3, PBX4, PBXIP1, PCGF2, PCK2, PCM1, PCMTD2, PCSK6, PCYOX1, PCYT1A, PDAP1, PDCD1, PDCD5, PDE3B, PDE4B, PDGFB, PDHX, PDIA6, PDK3, PDK4, PDLIM2, PDLIM7, PDPR, PDRG1, PDS5A, PEBP1, PECAM1, PEDS1, PEPD, PER3, PFDN1, PFDN2, PFN1, PGBD5, PGM5, PHF11, PHKB, PHLDA2, PHYH, PHYHD1, PI4KA, PICK1, PIEZO1, PIGF, PIGK, PIH1D1, PIK3IP1, PIK3R1, PIK3R5, PILRA, PIM1, PIM2, PIM3, PINLYP, PIP4K2A, PIP4K2B, PIPOX, PITHD1, PKD1L1, PKIB, PLA2G15, PLA2G4A, PLA2G7, PLAAT3, PLAT, PLAUR, PLB1, PLBD1, PLCB2, PLCB4, PLCG2, PLCL2, PLD2, PLEC, PLEKHA2, PLEKHB2, PLEKHM2, PLGRKT, PLIN3, PLK3, PLPBP, PLPP1, PLPP6, PLXDC2, PLXNB2, PLXNC1, PLXND1, PMEPA1, PMFBP1, PMPCB, PNKD, PNMA1, PNPLA1, PNPLA7, PNRC1, POC5, POFUT3, POGK, POLD4, POLE3, POLR1C, POLR1H, POLR3D, PON2, POPDC3, POU2F2, PPA1, PPARA, PPIF, PPIP5K2, PPM1F, PPM1K, PPM1L, PPM1N, PPP1CC, PPP1R10, PPP1R12C, PPP1R18, PPP1R2, PPP1R21, PPP1R35, PPP2R5A, PPP3CA, PPP3CC, PPT1, PRAF2, PRAG1, PRCD, PRCP, PRDM1, PREPL, PRF1, PRKACB, PRKAR1A, PRKAR2A, PRKCB, PRKX, PRMT1, PRMT5, PRNP, PROB1, PROC, PROCR, PROS1, PRPF3, PRPS2, PRRC1, PRRC2B, PRRX2, PRSS22, PRXL2A, PSMA1, PSMA3, PSMA4, PSMA5, PSMB1, PSMB2, PSMB4, PSMB5, PSMB6, PSMB8, PSMC1, PSMC3, PSMC4, PSMC5, PSMD11, PSMD12, PSMD3, PSMD5, PSMD6, PSMD7, PSMD8, PSME2, PSME3IP1, PSTPIP2, PTGER4, PTGES, PTGFRN, PTGIR, PTGR1, PTGR3, PTGS2, PTK2B, PTPMT1, PTPN12, PTPN18, PTPN2, PTPN22, PTPRF, PTPRJ, PTPRM, PTPRO, PTTG1, PUM3, PXN, PXYLP1, PYCR2, PYGB, PYGL, QKI, QPRT, QSER1, QSOX1, QSOX2, RAB11FIP1, RAB13, RAB23, RAB31, RAB32, RAB34, RAB35, RAB39B, RAB3D, RAB3IL1, RAB3IP, RAB42, RAB7A, RAB7B, RAB8B, RABEP2, RABEPK, RAD23B, RADX, RAE1, RALBP1, RALGPS2, RAP1B, RAP1GAP, RAP2A, RAP2B, RARRES1, RASA1, RASAL1, RASAL3, RASGRP1, RASGRP3, RASGRP4, RASL10A, RASL11B, RASL12, RASSF2, RASSF3, RASSF4, RB1, RBM5, RBM8A, RBPMS2, RCAN1, RCBTB2, RCC1L, RCN1, RDH11, RDX, REEP6, RELA, RELB, REPS1, REPS2, RERE, RET, RETSAT, REXO4, RFFL, RFTN1, RFXANK, RGL1, RGS12, RGS16, RGS18, RGS3, RHBDD2, RHBDF2, RHCG, RHOA, RHOBTB2, RHOC, RHOD, RHOF, RHOQ, RILPL2, RIMS3, RIN2, RIN3, RINL, RIPK2, RIT1, RNASE1, RNASE6, RNASEL, RNASET2, RND1, RNF121, RNF125, RNF130, RNF141, RNF144B, RNF170, RNF19B, RNF2, RNF20, RNF207, RNF7, RNPEPL1, RNPS1, ROR1, RORA, RPGR, RPIA, RPN1, RPP25, RPS6KA1, RPS6KA2, RPS6KA4, RRAD, RRAGD, RRAS2, RREB1, RSRC2, RSU1, RTEL1, RTL3, RTL6, RTN3, RTN4, RTN4R, RUNX2, RXRA, RYBP, S100A12, S100A3, S1PR5, SACK1G, SAFB, SAFB2, SAMD4A, SAMHD1, SAMSN1, SANBR, SARAF, SARDH, SASH3, SAT1, SAXO6, SBNO2, SCAMP1, SCAMP2, SCAMP4, SCARB1, SCARB2, SCARF1, SCCPDH, SCG5, SCIN, SCMH1, SCN9A, SCP2, SCPEP1, SCUBE2, SDC3, SDC4, SDCBP, SDCCAG8, SDHC, SEC14L1, SEC22C, SEC23A, SEC31A, SELENOP, SELENOS, SEMA3A, SEMA3G, SEMA4A, SEMA4D, SEMA6B, SEMA7A, SERINC2, SERPINB9, SERPINE1, SERPINF1, SERTAD1, SESN1, SETD3, SETD7, SETDB2, SEZ6L2, SFXN1, SFXN2, SFXN3, SFXN4, SGMS2, SGPP1, SGPP2, SH2D2A, SH3BGRL, SH3BP5L, SH3PXD2A, SH3RF1, SH3RF2, SH3TC1, SHC4, SHF, SHMT1, SHMT2, SHTN1, SIAE, SIDT2, SIPA1L2, SIRAL1, SIRPB1, SIRPB2, SIRPD, SKAP2, SKIC2, SKIL, SLAMF1, SLAMF6, SLAMF7, SLAMF8, SLC11A2, SLC12A6, SLC12A9, SLC15A3, SLC16A1, SLC16A3, SLC16A5, SLC16A6, SLC17A5, SLC19A1, SLC1A2, SLC1A3, SLC1A4, SLC24A4, SLC25A23, SLC25A24, SLC25A28, SLC25A29, SLC25A30, SLC25A37, SLC25A43, SLC25A44, SLC26A11, SLC27A1, SLC29A1, SLC2A1, SLC2A6, SLC2A9, SLC30A4, SLC30A4-AS1, SLC31A1, SLC31A2, SLC35B2, SLC35B4, SLC35E3, SLC35F2, SLC35F6, SLC36A1, SLC37A2, SLC37A3, SLC38A5, SLC38A6, SLC39A10, SLC39A11, SLC39A13, SLC39A14, SLC39A8, SLC40A1, SLC41A2, SLC43A3, SLC44A1, SLC45A3, SLC45A4, SLC46A1, SLC46A3, SLC47A1, SLC48A1, SLC4A8, SLC50A1, SLC51B, SLC66A3, SLC7A11, SLC7A5, SLC7A8, SLC9A6, SLC9D1, SLCO2B1, SLCO3A1, SLCO4A1, SLF2, SLFN11, SLFN5, SLITRK4, SMARCA2, SMG9, SMIM12, SMIM14, SMIM30, SMOX, SMPD2, SMPDL3A, SNAP29, SND1, SNED1, SNRPA1, SNRPB, SNRPG, SNX10, SNX19, SNX2, SNX24, SNX29, SNX3, SNX30, SNX5, SNX6, SNX8, SOCS3, SOD2, SORBS3, SORD, SORT1, SOWAHD, SOX4, SPAG1, SPAG7, SPARC, SPATA12, SPHK1, SPIN1, SPINT1, SPN, SPOCK2, SPON2, SPRED1, SPRN, SPRY2, SPTAN1, SPTBN2, SPTLC2, SQOR, SQSTM1, SRD5A3, SREBF1, SREBF2, SRGN, SRI, SRP68, SRPK2, SSBP2, SSH2, SSR2, SSR3, ST14, ST3GAL4, ST6GALNAC2, STAB1, STAC3, STAP2, STARD10, STARD13, STAT4, STAT5A, STAU2, STBD1, STIM1, STING1, STK17A, STK24, STK26, STK4, STOML1, STRA6, STRADB, STS, STT3B, STX1A, STX3, STYXL1, SUCLG2, SUCNR1, SUFU, SULF2, SULT1A1, SUMF1, SUMO3, SUPT7L, SV2C, SVIL, SWAP70, SYK, SYNE3, SYNGR3, SYNJ1, SYP, SYT11, SYT12, SYTL1, TAB2, TACC1, TACSTD2, TAF1D, TAF4, TAGLN3, TAMALIN, TANC2, TANK, TAOK1, TAP1, TAP2, TARS1, TAX1BP3, TBC1D10A, TBC1D14, TBC1D16, TBC1D2, TBC1D20, TBC1D22B, TBC1D25, TBC1D4, TBC1D5, TBC1D9, TBC1D9B, TBCCD1, TBCK, TBKBP1, TBX21, TBXA2R, TBXAS1, TCEAL3, TCF12, TCF7L2, TCHP, TCN2, TCOF1, TCP1, TDO2, TDRD3, TDRD9, TEC, TECR, TEF, TENT4B, TENT5A, TES, TEX2, TFEB, TGFBI, TGFBR1, TGFBR2, TGIF2, TGM2, TGOLN2, THADA, THBS1, THRA, TIAM2, TIFA, TIMM17A, TIMP1, TIMP2, TIPE3, TJP2, TK2, TLE1, TLK2, TLN2, TLNRD1, TLR4, TLR5, TM4SF1, TM6SF1, TM7SF3, TM9SF2, TMBIM6, TMC6, TMCC1, TMCC3, TMED10, TMED5, TMEM106B, TMEM121B, TMEM130, TMEM132A, TMEM138, TMEM144, TMEM150B, TMEM156, TMEM164, TMEM170B, TMEM192, TMEM255A, TMEM266, TMEM37, TMEM38A, TMEM45A, TMEM45B, TMEM52B, TMEM63C, TMEM71, TMEM86A, TMEM87B, TMEM9, TMEM97, TMIGD3, TMT1A, TMTC1, TMX4, TNF, TNFAIP3, TNFAIP6, TNFAIP8, TNFRSF10C, TNFRSF11A, TNFRSF11B, TNFRSF18, TNFRSF1B, TNFRSF21, TNFRSF25, TNFRSF4, TNFRSF8, TNFRSF9, TNFSF12, TNFSF13, TNFSF15, TNFSF4, TNFSF8, TNFSF9, TNIK, TNIP1, TNIP2, TNIP3, TNRC18, TOM1, TP53I11, TP53INP1, TP53INP2, TP73, TPCN1, TPD52L2, TPI1, TPMT, TPP1, TPST2, TRAF1, TRAF2, TRAF3IP2, TRAF3IP3, TRAF4, TRAFD1, TRAK1, TRAM2, TRAPPC14, TREM2, TREML1, TRERF1, TRIM31, TRIM39, TRIM44, TRIM65, TRIP10, TRIQK, TRMT5, TRMT9B, TRPA1, TRPV2, TSC22D1, TSFM, TSHZ3, TSKU, TSPAN3, TSPAN32, TSPYL2, TTC17, TTC28, TTC3, TTC8, TTC9C, TTLL4, TUBA1A, TUBA1B, TUBA1C, TUBA4A, TUBB, TUBB2A, TUT1, TWSG1, TXN, TXNDC5, TXNRD3, UBAP2, UBASH3A, UBASH3B, UBC, UBE2D2, UBE2I, UBE2J1, UBE2J2, UBE2M, UBE2Q1, UBE2S, UBE2Z, UBE4B, UBP1, UBXN2B, UCP2, ULK3, UNC119, UNC13A, UNC13B, UNC5B, UNKL, UPB1, UPP1, USB1, USF1, USF2, USP3, USP46, UTP25, UXS1, VAMP3, VASH1, VAT1, VAV1, VCL, VCP, VDR, VEGFA, VGLL4, VILL, VIPR1, VKORC1L1, VMA22, VMO1, VMP1, VNN1, VOPP1, VPS26B, VPS26C, VPS35, VPS35L, VPS37C, VPS39, VPS8, VSTM2L, VWA5A, VWF, WASF2, WASHC5, WDFY4, WDR1, WDR11, WDR26, WDR37, WDR44, WDR46, WDR81, WDR91, WIPF1, WLS, WNK1, WNT5A, WTAP, XCL1, XIRP1, XPC, XRN2, XYLT1, YARS1, YBX1, YRDC, YTHDF3, YWHAB, YWHAE, YWHAZ, ZBED1, ZBED2, ZBED3, ZBTB17, ZBTB33, ZBTB4, ZC2HC1A, ZC3H12A, ZC3H12D, ZC3H13, ZC3H14, ZCCHC2, ZCCHC24, ZDHHC18, ZDHHC2, ZDHHC20, ZDHHC7, ZDHHC8, ZEB1, ZFAND2A, ZFAND3, ZFHX3, ZFP69, ZFYVE21, ZFYVE26, ZFYVE27, ZHX3, ZMAT3, ZMIZ1, ZMIZ2, ZMYM3, ZMYND8, ZNF101, ZNF124, ZNF185, ZNF207, ZNF277, ZNF366, ZNF395, ZNF397, ZNF469, ZNF470, ZNF516, ZNF548, ZNF561, ZNF589, ZNF598, ZNF644, ZNF664, ZNF677, ZNF691, ZNF777, ZNF805, ZNF880, ZNHIT3, ZNRF1, ZP3, ZPR1, ZSWIM3, ZSWIM4, ZYG11B, ZYX
Column: 44319_2024_69_MOESM2_ESM.xls-HRV16-UV_vs_MI-Associated_Gene_Name

Genes (133): ABCA6, AHNAK, AK8, ANKRD39, ANKRD50, ANXA9, ARL5B, ASH1L, ATAD3B, ATP11C, ATP13A3, ATP7A, ATXN1L, ATXN7L2, CARNS1, CASS4, CBL, CCDC102A, CCDC171, CCHCR1, CD79B, CDKL5, CEP72, CHD1, CLCN4, CLPP, CPEB4, CRTAM, CYP51A1, DBNDD1, DBP, DDAH2, DENND4C, DLC1, DNAJC6, EEF1E1, ELMO3, EREG, ESPN, ETFBKMT, EXOC3L1, FGD6, FKBP11, FRRS1, GARRE1, GP1BA, HAL, HAMP, HDGFL3, HELZ, HGF, HIVEP2, HS3ST3A1, IGF2R, ITGA9, KLHL15, LASP1NB, LDLRAD3, LIN37, LMTK2, LPCAT4, LRATD2, LRP1, LRRK2, LYST, MAMSTR, MAP3K9, MDN1, MED12, MIDEAS, MMP17, MN1, MORC4, MRPL20, MTCL2, MYL6B, MYO9A, NAV2, NF1, NFAT5, NFIX, NFKBIZ, NHSL2, NME1, NR4A3, NT5DC2, NT5E, PFDN6, PLAAT3, PLEKHM3, POFUT3, PPARA, PRAF2, PTK6, QPRT, QSER1, REL, RHOBTB3, RNASEH2C, RTEL1, S100A16, S100A3, SCAMP5, SDHAF2, SGPP2, SLIRP, SOX12, SPTBN5, SRXN1, SSH1, SSH2, STBD1, STX1A, TACC1, TAOK1, TEC, TEX14, TMEM223, TMEM63C, TNFSF13, TP73, TPM2, TTC22, TTC28, TXNDC5, UQCC3, VMO1, WDFY3, WNK1, WNT5A, XCL2, ZBTB39, ZNF366
Column: 44319_2024_69_MOESM3_ESM.xls-Figure_4B_4C_160_genes_annot_4-variable

Genes (133): ABCA6, AHNAK, AK8, ANKRD39, ANKRD50, ANXA9, ARL5B, ASH1L, ATAD3B, ATP11C, ATP13A3, ATP7A, ATXN1L, ATXN7L2, CARNS1, CASS4, CBL, CCDC102A, CCDC171, CCHCR1, CD79B, CDKL5, CEP72, CHD1, CLCN4, CLPP, CPEB4, CRTAM, CYP51A1, DBNDD1, DBP, DDAH2, DENND4C, DLC1, DNAJC6, EEF1E1, ELMO3, EREG, ESPN, ETFBKMT, EXOC3L1, FGD6, FKBP11, FRRS1, GARRE1, GP1BA, HAL, HAMP, HELZ, HGF, HIVEP2, HS3ST3A1, IGF2R, ITGA9, KLHL15, LASP1NB, LDLRAD3, LIN37, LMTK2, LPCAT4, LRATD2, LRP1, LRRK2, LYST, MAMSTR, MAP3K9, MDN1, MED12, MIDEAS, MMP17, MN1, MORC4, MRPL20, MTCL2, MYL6B, MYO9A, NAV2, NF1, NFAT5, NFIX, NFKBIZ, NHSL2, NME1, NR4A3, NT5DC2, NT5E, PFDN6, PLAAT3, PLEKHM3, POFUT3, PPARA, PRAF2, PTK6, QPRT, QSER1, REL, RHOBTB3, RNASEH2C, RTEL1, S100A16, S100A3, SCAMP5, SDHAF2, SGPP2, SIGLEC5, SLIRP, SOX12, SPTBN5, SRXN1, SSH1, SSH2, STBD1, STX1A, TACC1, TAOK1, TEC, TEX14, TMEM223, TMEM63C, TNFSF13, TP73, TPM2, TTC22, TTC28, TXNDC5, UQCC3, VMO1, WDFY3, WNK1, WNT5A, XCL2, ZBTB39, ZNF366
Column: 44319_2024_69_MOESM3_ESM.xls-Figure_4B_4C_160_genes_annot_4-Associated_Gene_Name

Paper: PMC10933434 (part 3 of 3)
